Paper: PMC7946593
Source: Rummagene, which extracts columns of genes from supplementary tables. Genes are given as human symbols even where the study used another organism, and not in the table's order.

Column: jmir_v23i2e24691_app2.docx-3-
Caption: Literature, and EBSCO Education Resources Information Center and results were downloaded in November 2019 (**Multimedia Appendix 2**)
Genes (17): RPS29, RPS13, RPS15, RPS16, RPS18, RPS23, RPS28, RPS17, RPS20, RPS24, RPS27, PSMD1, RPS25, RPS5, RPS21, RPS26, RPS19
